Gene lists read by software from the paper's tables and supplementary files (Rummagene). Names were converted to human gene symbols, whatever the organism studied; row order is not kept.

Genes (143): ABCD4, ACBD4, ADAM20, ANKRD55, ARHGAP15, ATF6, ATP6AP2, BCAP31, BTN2A1, CBY1, CCL19, CCL7, CCNB2, CD164, CEP350, CER1, CILP, CLDN6, CLEC3B, COPZ1, CORO7, COX5A, CPB2, CRYM, CYP2C8, CYP2C9, CYP3A5, DIPK2B, EIF4E2, EIPR1, ESYT1, EXOC7, FSD1, GALNT8, GNG3, GPR171, GPX5, GRIA2, GUCA1B, HMGXB3, HNRNPA0, HOXA6, HOXB2, ICOS, IFIT2, IL12B, IL13, IL5RA, INPP4A, JMJD1C, JOSD1, KANK3, KCNN3, KDELR2, KLRG1, KTN1, LAIR2, LAMA5, LAMB4, LARP7, LEPROTL1, LILRB4, LIN7C, LRRC36, LST1, LTBR, LTK, LY86, LYVE1, MAN2C1, MAP3K11, MAPK6, MBP, MDK, MED31, MMP28, MPZL2, MSH3, MYOF, NBR1, NCAPG, NDUFB1, NELL1, NKG7, NME6, NPLOC4, P4HB, PCDHA5, PGM1, PICK1, PIK3R2, PLXNA2, POLDIP3, POLR3E, PPY, PSMA4, PSMB7, PSMD10, RAB25, RAB3A, RAB5C, RAD23B, RARRES2, RBM3, RCN2, RFC4, RNF2, RPL3L, S1PR2, S1PR4, SDHD, SDK2, SDS, SELE, SERPINB5, SFXN3, SH2D3A, SIX6, SLC2A4, SOX18, SP140, SPTAN1, SRC, SUMO3, SYPL1, TBX1, THAP1, TMEM40, TNFSF9, TOR1AIP1, TRAT1, TRH, TSR1, TTF2, UBASH3A, UBE2G2, UBXN2B, VTI1B, WDR46, ZBTB22, ZCCHC4, ZNF14, ZNF358
Column: 41598_2025_23772_MOESM1_ESM.xlsx-Table_S3-Unnamed_42

Genes (143): ACSS3, ADAM15, AP1M2, ARFGEF2, ARHGAP33, ARHGEF11, ATF7IP, BAIAP2, BAIAP3, BCL2L11, BTBD7, C1orf116, CALCOCO2, CBLL1, CCL22, CCL8, CD84, CFI, CIAO1, CLIP1, CPN2, CRLF3, CTR9, CYP2C8, CYP2C9, CYP2E1, CYP2J2, DDC, DHRS3, DLEC1, EID1, FGD6, FSD1, FST, FXYD7, GGA2, GNG4, GNLY, GPATCH8, GPR171, GRID2, GRIN2B, HAUS5, HMGXB3, HOXA7, ICOS, IFIT1, IGSF6, IKZF3, IL13, INPP4A, INVS, ITGAL, KCNJ9, KRT10, LCP2, LDHB, LHX1, LILRB4, LMOD1, LMTK2, LY86, MAP2K1, MAP4K5, MARK3, MCM9, MED16, MEST, MINPP1, MITF, MMP26, MNDA, MTO1, MUSK, MYOT, N4BP3, NDUFB2, NEFL, NKRF, NPLOC4, NUP214, NXF1, ONECUT1, OTUD7B, PDCD1, PDE6A, PHKG1, PKP1, PLS3, PNMA3, POU3F1, PRKCG, PRKG2, PRKRA, PRPH2, PSMD1, RAB8A, RAD17, RAG2, RALA, RASL12, RENBP, RGS4, RHAG, RNF6, ROBO4, RPN2, SAMSN1, SDHB, SEC24C, SH2D1A, SIX5, SLCO5A1, SLN, SLTM, SMAD5, SMC5, SNAPC4, SS18L2, SSR2, STAT2, STRAP, SUMO3, TADA2A, TAL1, TCL1B, TEK, TIMCC, TNNT3, TSPAN32, TTF1, TUBA1A, UBA3, UBB, UBE2C, UBE2Q1, USP6, VSIG4, WDR12, WDR74, ZBED2, ZNF35, ZNF471
Column: 41598_2025_23772_MOESM1_ESM.xlsx-Table_S3-Unnamed_43

Genes (141): ACAP1, AKAP6, ATF7IP2, ATXN3L, CCL18, CCL2, CCL24, CCN4, CCR2, CD180, CDKN2AIP, CNOT1, COL14A1, COPS7A, CPS1, CRTAM, CTDSP2, CTNNBL1, CXCL9, CYP2C9, CYP2J2, CYP3A4, CYP3A5, DEFB1, DEPDC5, DHX32, DLGAP5, EMILIN1, FBXL8, FKBP15, FXYD3, G6PC3, GPM6A, GRIK1, GRM6, HOXA10, HP, HRH4, HS3ST2, HS3ST3A1, HSPH1, IFIT3, IFT38, IGFBP2, IKZF1, IL21R, IMPG1, INVS, IPCEF1, ITGAL, ITGB7, KCNJ13, KIF18A, KIF4A, LIF, LILRB2, LIM2, LONP1, LTB4R2, LUZP4, LY86, MAN2C1, MAP3K3, MAP3K7, MARCO, MARF1, MASP1, MEA1, MFAP4, MGA, MIF, MNT, MPHOSPH6, MPZL2, MYBPH, NDUFS6, NOP53, NPPC, NPRL2, PDE6H, PLCG1, PODNL1, POLR2F, POU3F2, PPP1R13L, PPP1R3A, PRDX3, PSMD2, PTGIR, PTPRA, RAB11FIP1, RANGAP1, RAPGEF6, RASIP1, RCN2, RENBP, RGS1, RGS13, RHD, RNASE2, RPAP2, RPL5, RRM1, RYK, SGCA, SH2D1A, SNTB2, SNX17, SNX2, SPATA7, SPC25, SPEG, SPTB, SRC, ST8SIA4, STAB1, TAF10, TBX1, TCL1B, TIE1, TMEM147, TMEM59L, TNFRSF10B, TNFRSF13B, TRAF1, TRPC4AP, TRPM1, TRPM6, TUSC2, UBA2, UBE2O, UMPS, USP39, WDFY3, WDR43, XPOT, YLPM1, ZNF207, ZNF32, ZNF750, ZNF771
Column: 41598_2025_23772_MOESM1_ESM.xlsx-Table_S3-Unnamed_44

Genes (136): ADI1, AIPL1, ALS2CL, ARFRP1, ARHGEF11, ARHGEF15, ARPP21, ATXN2, BCCIP, CCL19, CDK5RAP1, CIZ1, CLDN5, CLEC1A, CLIP1, COL5A3, CPNE6, CRTAM, CXCL12, CXCR6, CYP2C19, CYP2E1, CYP3A5, DCTN4, DDC, DEPDC5, DIO1, DOK2, ELOC, ERP29, FAM193B, FASTK, FST, GATC, GJB4, GRIA2, GRM1, HAMP, HCRTR2, HNRNPA3, HOXA11, HSPB7, HTN3, IER3, IGFBP3, IKZF1, IL26, IQSEC2, IRF4, ITGB7, KBTBD4, KLF1, KLRG1, KRT12, LAG3, LILRA2, LRRC59, LSM1, LTA, LUZP1, MAP3K11, MAP3K6, MED13L, MELK, MEN1, MGP, MLN, MMP8, MTF1, MXD3, MYF5, MYL2, MYO1F, NCAPH, NDFIP1, NKG7, NPTX1, NYX, OR7A5, PARP11, PDCD6IP, PDHX, PDX1, PF4V1, PKP3, PMS1, POU3F3, PPL, PSMB1, PSMD10, PTGIR, PYGM, RAB25, RAB5A, RBM15, RBM25, REC8, RGS13, RNASE3, RNF2, RPA3, RPL4, RPL8, RPRD2, RRAS2, RXRB, SEC16A, SGCG, SLC1A2, SLC6A7, SMAD2, SMAD6, SNAPC2, SPINT2, SSX3, STAG3, STAP1, STX4, TAL1, TARBP2, TBCC, TCL1B, TEK, TGOLN2, TNFRSF4, TNNC2, TRAT1, TRIM45, VPREB1, VSIG4, VTI1B, WASHC4, WDR82, ZBTB11, ZFPL1, ZNF35
Column: 41598_2025_23772_MOESM1_ESM.xlsx-Table_S3-Unnamed_45

Genes (135): ACAP2, AMZ2, ARHGAP15, ARID1A, ARL4C, B3GALT2, BZW2, CABP1, CAMKK2, CCL24, CCL7, CD160, CD93, CEPT1, CFP, CHMP2A, CIAPIN1, CLEC5A, CYP20A1, CYP2C8, CYP3A4, DAO, DEFB1, DIO1, DNAJB14, DPY19L4, DPYS, DYNLRB1, EFR3A, ELOC, FBXL8, FOXP3, FXYD7, GINS1, GRIA3, GRM7, GTPBP4, GUF1, HLA-DPB1, HOXB6, HPS5, HS3ST2, HSPB7, HSPH1, HTR1D, IGFBP5, IRF7, ITIH3, KCMF1, KIF2A, KLK8, KRT19, KRT6C, LAIR2, LILRB4, LILRB5, LSM6, MAGOH, MAP3K10, MED16, MITF, MKI67, MLC1, MLLT1, MNDA, MRPL17, MRPL3, MSL3, MX1, MXD3, MYL7, MYLK, MYOD1, NFATC4, NFE2L2, NTRK1, OMG, PABPC3, PCDH12, PHKB, PKIA, PMPCA, POLG, PPP1R13L, PRSS8, PSMB4, PSRC1, PSTPIP1, RAB11FIP2, RAD23A, RALA, RASA2, RELA, RNF41, RPA1, RPL5, RPN2, RPS3, RPS6KA4, RRH, RRM1, S100A14, SCAMP2, SFRP4, SGCD, SIRPG, SIT1, SLC18A2, SLC2A4, SLC6A12, SMC6, SSR1, STAP1, TAF12, TBC1D5, TBX1, TCF20, TEC, TIE1, TNNI1, TPM3, TRAT1, TRIM48, TSLIG2, TSLIG3A, TSPAN32, TXN, TYROBP, UBASH3A, VPREB3, XPO1, ZBTB16, ZNF134, ZNF629, ZNF780B
Column: 41598_2025_23772_MOESM1_ESM.xlsx-Table_S3-Unnamed_46

Genes (134): ADAMDEC1, BAG3, BCKDK, BCL2L11, BSN, CABIN1, CARS2, CBLC, CCL18, CCL25, CD163, CD164, CD244, CD300A, CDK2AP1, CERT1, CLDN5, CLIP1, COQ2, CTDSP2, CYP2C9, CYP3A5, DDC, DEK, DIDO1, DIO1, DIPK2B, DLK2, DPEP3, DPYS, DYNLT1, EHHADH, EMCN, EMILIN1, EPN1, FKBP15, FXYD7, GDAP2, GIMAP6, GINS4, GRID2, HNRNPUL1, HOXB8, HSD3B2, HSPB7, HTR1E, ID2, IFT27, IGFBP6, IKZF1, ISG20, ITIH4, KHDRBS2, KIF22, LCP2, LILRB1, LLGL1, LRRC15, MAPK12, MAPK8, MLX, MMP7, MNT, MSH3, MX2, NAP1L3, NDUFA10, NFATC4, NFKB1, NKG7, NUCLEOLIN, NXPH3, OCRL, OLFML2A, OSBPL7, P2RY4, PACS1, PADI4, PARK7, PCDH9, PCDHGA11, PCNT, PDLIM1, PITX3, PKP3, PLP2, PLXDC1, PNMA3, POLR1G, PPP2R5C, PROCR, PSMB5, PTHLH, RANGAP1, RAPSN, RNF4, RPL15, RPS6, RRM2, RSL24D1, SCAMP2, SDS, SELP, SGCG, SLC11A1, SLC14A1, SLC6A12, SLN, SNRNP70, SP140, STARD7, TEK, TESK1, TFRC, TJP1, TNNT3, TNPO3, TPSAB1, TRA2A, TRIM32, TROAP, TTF2, TTLL4, TTLL5, UBASH3A, UFD1, UFSP2, UQCRC2, USP36, VPREB3, WBP11, ZBTB17, ZC3HAV1, ZNF593
Column: 41598_2025_23772_MOESM1_ESM.xlsx-Table_S3-Unnamed_47

Genes (131): ADAMDEC1, AGPS, AMZ2, ARFRP1, ARHGEF11, ARL6IP4, ARPC4, ATP6V1H, ATXN2L, C1orf116, C5orf15, CBX3, CCDC87, CD101, CD300C, CDK5RAP1, CELSR1, CLDN11, CLDN5, CLEC4E, CYP2E1, CYP7A1, DIO1, DPPA4, DPYS, EHHADH, EIF3A, ELF3, ELL, FBXL8, FN3KRP, FXYD7, GALR2, GDF5, GGNBP2, GPR137, GPR171, GRIK1, HAP1, HAUS3, HOXB9, HSPH1, HTN3, HTR6, IKZF3, ITGA7, ITGB8, ITPR1, ITSN2, KCNJ10, KLF1, KLHL9, KLK8, LAG3, LILRB4, LIM2, LRRTM4, LTC4S, MKRN2, MMRN2, MORC2, MYLK, MYO1F, MYO5A, MYOF, N4BP3, NCAPH, NCOA4, NDUFS5, NEK2, NFKBIB, NFKBIL1, OGN, PCP4, PDCD1, PDE6A, PHKG2, PLXDC1, PNPLA6, PPM1A, PPP1CB, PRF1, PSMC5, PSRC1, PTPRZ1, RARS1, RNF103, RNH1, RPL3L, RPS19, RYR3, S100A10, S100A2, SAC3D1, SDHB, SELE, SHMT2, SIGLEC1, SKIC3, SLC4A5, SLC5A2, SLC6A4, SOS2, SOX18, SP140, SPARC, SPR, SPTB, STAG3, STIL, TAB1, TDRD7, TIE1, TNXB, TRAF1, TRAF3, TRIM10, TRIM29, TSLIG2, TSTD2, TTN, UBQLN2, UFD1, USP47, VAMP8, VSIG4, VWF, WDR6, WNT16, ZKSCAN5, ZNF639
Column: 41598_2025_23772_MOESM1_ESM.xlsx-Table_S3-Unnamed_48

Genes (127): AFF3, ARHGAP15, ATP6AP2, BCAP31, CA5B, CASS4, CBLC, CBX2, CCDC47, CD300A, CDC123, CILP, CLDN5, CLIP1, CNOT1, CUL1, CWF19L1, CYP3A4, CYTH2, DIO1, DIPK2B, DNAI2, DNAJC7, DPYS, EFR3A, EHHADH, ENPEP, EPHX1, FGFBP1, FGL2, FIP1L1, FRS2, GGA2, GRM1, HDAC3, HDHD5, HIPK1, HOXC10, HSP90B1, IBSP, INHBC, ITPKB, KBTBD4, KCNC1, KCNN1, KLK5, LAIR2, LAPTM4A, LMOD1, LTA, LY86, MAG, MARCO, MMP28, MRTO4, MYCT1, NAA16, NEK4, NKG7, NONO, NRAS, NUBP1, OCRL, OGFOD2, OS9, OXTR, PCDHGC3, PDGFB, PFN1, PLCG1, PNOC, PPP2R5C, PPY, PRKACA, PRKG2, PSMD10, PTX3, QRSL1, RBPMS, RCL1, RCN2, RNF41, RNPEPL1, ROBO4, ROM1, S100A12, S100A8, SEC22A, SELP, SERPINI1, SETD4, SH3GL1, SIM1, SLAMF1, SLC2A4, SLC66A1, SLCO1C1, SMC5, SNTG2, SRC, SRP54, STAB1, STAM, SYPL1, TAB2, TAGLN, TBX21, TEX10, THAP1, THAP10, TIMM44, TMED9, TMEM131, TNNC2, TRAT1, TTF2, TUFM, U2AF2, UBN1, UCP3, UQCRC2, VSIG4, VWF, WDR82, ZCCHC4, ZNF205, ZZZ3
Column: 41598_2025_23772_MOESM1_ESM.xlsx-Table_S3-Unnamed_49

Genes (130): AAK1, ALDH1A2, ANKRD55, ARHGAP15, ASPN, ATF7IP, ATP13A1, ATP6AP2, CCDC88A, CCN4, CLEC5A, CLPP, COL5A3, CREBZF, CRLF3, CSRP3, CUL7, CYP3A5, DDX24, DDX4, DPEP2, DPYS, EDC4, EHHADH, ELF3, EPHX2, ERP29, F2, FAM120A, FBXL8, FKBP15, G0S2, GLT8D1, GPR143, GRM7, GTPBP4, H2AZ2, HECW1, HOXD9, HSPB7, IFNAR1, IFT46, IMP4, KCNA5, KCNJ13, KIF5C, LAMA4, LCP2, LCT, LILRA1, MED7, MKI67, MLC1, MRM1, NCDN, NCF4, NCR3, NDST2, NRBF2, NUP160, NUSAP1, OMD, OSM, PAFAH1B1, PAPPA2, PCOLCE, PDE4A, PDGFRB, PEX12, PLAAT3, PLP2, PLVAP, POLE3, POLG, POMC, PPM1F, PRDM4, PRKCG, PRMT3, PSMC5, PTEN, PTGDR, PTGIR, PTP4A2, RASIP1, RPE65, RPL37A, RRP1, RYR3, S100A6, S100A9, SDS, SH2D3A, SH3BP2, SIPA1L3, SIRPG, SLC16A1, SLC24A1, SLC25A31, SMARCD1, SNTB2, SNX3, SOD1, SPAG8, SRBD1, SSR4, STIL, STX4, SUZ12, TAB1, TACR2, TADA2A, TGM2, TIE1, TM9SF1, TMED5, TMEM184B, TNKS2, TNNI1, TPM3, TRAF3IP3, TRIM29, TSPAN2, UBA3, UFD1, USF2, WSB2, XPC, ZBED2, ZNF22
Column: 41598_2025_23772_MOESM1_ESM.xlsx-Table_S3-Unnamed_50

Genes (128): ABCB1, AGPS, AHSP, ANGPTL4, AP1M2, BCL2L13, BIN2, BRPF1, C1orf174, CD244, CD84, CFP, CNOT8, CYP20A1, CYP7A1, DOK3, DYNC2I1, EBF2, EDA2R, EHHADH, ELOC, EPHX1, F2, F5, GIMAP4, GIT2, GNL2, GNPAT, GPSM3, HOXD10, HSBP1, HSPB6, IFNW1, ISCA1, KANK3, KCNJ10, KIT, KLK5, LHX1, LIF, LILRB3, LILRB4, LIM2, MAP3K6, MAP3K7, MAPK12, MARCO, MBTPS2, MEA1, MGAT4B, MNAT1, MYO15A, NDFIP1, NHP2, NOL10, NPTN, NSMAF, OAS1, OGN, OLFML2A, P2RX7, PARN, PCDHB11, PCDHGA11, PDE6D, PDGFRA, PFN2, PJA2, PMPCB, POLD2, POLR3E, POU3F3, PPP2R5C, PRKD2, PSME1, PTGDR, PTPN11, PTPN4, PTPRR, RAPGEF6, RARA, REV1, RRAS2, RRS1, SAMSN1, SCARF1, SCGN, SCN3A, SCRT1, SDC1, SH3BP2, SIRPG, SLAMF8, SLC11A1, SLN, SMARCE1, SOCS3, SP3, SPATA7, SPTA1, SS18, TAL1, TBX5, TCAP, TCF25, TCTN3, TGOLN2, THY1, TM9SF1, TNFRSF13B, TNNT3, TREM1, TRIM3, TRIM46, TRPM1, UBA2, UBAC1, UBE2E1, ULK4, UPF2, UQCR11, USP36, UTP6, VWF, WASHC4, ZNF282, ZNF750, ZZZ3
Column: 41598_2025_23772_MOESM1_ESM.xlsx-Table_S3-Unnamed_51

Genes (121): ABCC9, AGPS, AICDA, AMOTL2, ANKRD55, ANO2, ARHGAP15, ATG9A, ATP2C1, ATP6V0E1, BAG3, CHST5, CLEC3B, CNKSR1, CSDC2, CXCL12, CXCR2, DAO, DNAI2, DNASE2B, EIF3H, ENPEP, EPHX2, ESS2, F5, F9, FBXL4, G0S2, GGA2, GIPC1, GJB4, GMEB2, GTSE1, HOXD11, HRH4, HTR5A, HYAL2, IFT46, IMP4, KCNAB1, KIF5A, KLF1, KLHL9, L1CAM, LILRA2, LILRB5, LOX, LPL, LSR, LTA, MKI67, MLX, MRTFA, MSH3, MUC6, MYOM1, NAA15, NAGPA, NOL7, OAS2, OBSCN, P4HB, PABPC4, PAK2, PCDHGC3, PCID2, PCIF1, PDGFRB, PEX2, PHF7, PHKG1, PKD2L1, PKNOX2, PLAT, PLP2, PPIB, PPID, PRF1, PRPF19, PTGDR, PTPRA, PTPRC, PVALB, QRSL1, RBM39, RNASE2, RNF220, SASH3, SDS, SELE, SFXN1, SGCA, SIGLEC7, SLAMF8, SLC26A4, SMNDC1, SNAPC2, SNAPC4, SORCS3, SORL1, SPAG9, SRP9, STAP1, STX5, SYT5, TAL1, TATDN2, TG, TIMM10, TMEM41B, TNFRSF13B, TPM1, TRAF3IP3, TTN, UBASH3A, UFD1, USP14, USP15, VSIG4, ZBTB6, ZNF471
Column: 41598_2025_23772_MOESM1_ESM.xlsx-Table_S3-Unnamed_52

Genes (121): ACBD3, AGAP2, AIPL1, ANGPTL4, ARID5B, ARPP21, B3GNT3, BCL10, CCR2, CD163, CDC50B, CEP55, CLPB, CPA4, DCLRE1C, DIO1, DPPA4, EHMT2, ENOSF1, F13B, F2, F7, FBP2, FTO, GABARAP, GIT1, GPR85, GPR87, HAMP, HPGD, HSPB6, ICOS, ID2, IL12RB1, ITGB1BP1, KIAA1614, KIF17, KIF2C, KRT2, KRT6C, LAX1, LGALS3, LILRB4, LOXL1, MARCO, MBTPS1, MLLT11, MPL, MS4A5, MT3, MYH4, MYO16, NCOR1, NDFIP1, NEK2, NSFL1C, OCA2, PCDHGC3, PFN1, PGK1, PLN, PLXDC1, PODXL, PPP1CB, PPP2R1A, PRDM11, PRG4, PTGDR, PTGER1, PTPN4, PTPRCAP, RARS1, RBM10, RGS11, RGS16, RGS19, RHCE, S100A6, S1PR2, SDS, SFRP4, SGCG, SH2D1A, SH3GL1, SIGLEC9, SIPA1L3, SKIC3, SLC25A3, SLC30A10, SNTB2, SNX11, SNX5, SOX15, SPCS1, SSB, STAP1, SUPT6H, SURF2, TADA2A, TARS1, TEC, TG, THAP10, TMSB10, TMUB2, TNNC2, TPD52L2, TPM2, TRAF3, TREX1, UBE2Q1, UCP3, UFC1, USP36, USP5, VPS54, VWF, YIF1A, ZKSCAN3, ZNF219, ZZZ3
Column: 41598_2025_23772_MOESM1_ESM.xlsx-Table_S3-Unnamed_53

Genes (119): ADAMDEC1, ANGPTL7, ARHGAP15, ASPN, ATP6V1F, BMS1, C12orf43, CD163, CD84, CDC42EP2, CLEC1A, CLPP, COLQ, CRISP2, CSRP3, DIPK2B, DNAI2, DNASE2B, DPYS, EIF1B, EIF2B2, ESRP1, EXD3, F5, F9, FABP1, FCRL2, GABARAP, GCC1, HAUS3, HERC1, HSPA2, IL21R, INHA, ISYNA1, ITPR1, KDELR1, LAPTM4A, LECT2, LILRB2, LILRB4, LIMD2, LONP1, LSR, LUM, MAP3K13, MAP7D1, MBP, MCF2L2, MED25, MKI67, MPO, MRPL3, MRPL40, MRPS18B, MS4A4A, MYH8, MYOT, N4BP3, NAP1L2, NFKBIB, NSMAF, PAEP, PAPPA2, PDE3A, PGLYRP4, PHLDA2, PITPNA, PLXNB3, PNMA3, PPARG, PPID, PPP1CC, PPP1R3C, PRKACA, PRKAG1, PRPF40A, PTPN4, PTPRA, PURA, QRSL1, RAD17, RBM25, RIT2, RORA, RPL4, S100A10, S1PR2, SEC62, SH3GL2, SIGLEC8, SLC16A1, SLC24A2, SLC2A4, SLC49A3, SNX4, SPRR1B, SSBP1, STAP1, STXBP3, TBX5, TFEC, TMEM11, TMEM185B, TMEM9B, TMSB15A, TNFSF4, TOP2A, TPSAB1, TRMT61A, TSN, TSPYL1, TUG1, VPS54, VSIG4, YWHAE, ZNF471, ZNF81, ZWINT
Column: 41598_2025_23772_MOESM1_ESM.xlsx-Table_S3-Unnamed_54

Genes (120): ADCK2, AGPS, AKAP4, ANGPT4, ANKRD55, ATP6V0E1, ATP6V1F, BCL10, CALCOCO2, CCN4, CD180, CDC16, CNIH4, CRTAM, CUEDC2, CUL7, DDX27, DDX31, DPEP2, DYNLRB1, EDA2R, EHHADH, EPN3, F10, F7, F9, FGA, FKBP15, FST, GAR1, GGA3, GMPPA, GPR87, HPGDS, HRH4, IGFBP4, IGSF6, IRF4, KCNA2, LIN28A, LMAN2, LONP1, MAP1A, MAP2K1, MAPKAPK5, MITF, MMRN2, MNAT1, MOSPD3, MUL1, MYF5, MYOZ1, NCAM1, NEUROG1, NMT1, NOP53, OBSCN, OIP5, ORMDL2, PARK7, PAX3, PFN2, PIKFYVE, PLA2G2D, POLR2J, PPIH, PPP1CA, PPP2R5D, PRKG1, PRPF38B, PTEN, PTGER2, PTGIS, PTPRC, PZP, RBL2, RFX2, RNF103, RNF2, ROBO4, RPH3A, RPL10, RTN1, RTN3, S100A12, SETD5, SH3GL3, SLC35A2, SLC35A5, SLN, SMOX, SNTB2, SPC25, ST14, STAP1, STMN2, TARBP2, TBC1D13, TCAP, TCF21, TEC, TFB2M, TIMM50, TNNT3, TRDN, TREML2, TRIP4, TUBG1, UBE2D1, UBE2D2, VCAM1, VCL, VPREB3, VSIG4, WDFY3, WTAP, ZBTB39, ZNF205, ZNF674, ZXDB
Column: 41598_2025_23772_MOESM1_ESM.xlsx-Table_S3-Unnamed_55

Genes (114): ACAP2, ADAM12, ANP32B, AP1M2, ARL8B, ASXL2, ATP6V1D, ATP8B4, BTNL8, C7orf25, CBX3, CCDC90B, CD163, CDC14A, CDC50B, CDIPT, CHMP7, CLEC10A, CLEC5A, CLPP, COMMD9, COPS6, CTDSP1, EIF2B2, EIF2S2, ENPEP, ESRP1, F11, F13B, F9, FAM124B, FERMT1, FGB, GLRX2, GSTO1, HSP90B1, HSPB6, IQCC, ITGB3, ITSN2, KCNA4, KCNC1, KIF26B, LILRB1, LONRF3, LSM2, MARCO, MATN2, MBL2, MRPL20, MSH3, MYH11, MYOM1, N4BP1, NDUFA3, NOTCH4, OBSCN, PAXIP1, PDE3A, PDE4A, PGM1, PJA2, PPP1R13L, PPP6C, PRF1, PSMB4, PSMB7, PTGIR, PTN, PTPRCAP, PTX3, REM1, RFX1, RGS1, RGS13, RHOF, RHOT1, RPA1, RPL35A, RSRC2, SEMA6C, SH3BP2, SH3GL2, SLC5A7, SMG5, SMG7, SOX4, SPTB, SSBP1, STAB1, STOML2, TBC1D9B, TBX1, TFDP1, TGFA, TM2D3, TMEM115, TMEM39B, TNFSF18, TOP2B, TRAT1, TRPM1, TSPAN13, UBE2D3, UMPS, UPK3A, USP10, VCL, VDAC3, WDR47, ZDHHC6, ZNF212, ZNF638, ZNF768
Column: 41598_2025_23772_MOESM1_ESM.xlsx-Table_S3-Unnamed_56

Genes (111): ABCC9, ACBD3, APOBEC2, ARHGEF11, ARHGEF18, CCDC81, CD300C, CEP55, CIAO1, CLEC3B, CLEC5A, CNBP, COX5A, CPSF1, CPSF7, DERA, DOK3, DYRK1B, EDC4, EPHX2, EPN3, ERLIN1, F10, F13B, FABP1, FBP2, FBXO38, FGG, FKBP15, GGCT, GIMAP4, GPATCH2, HDAC7, IGSF6, IL17RA, KCNC3, KCNK1, KIF21B, KIF4A, KIRREL1, KRT19, LILRB1, LRRFIP1, MC4R, MDK, MFAP5, MKNK1, MME, MS4A5, MTMR2, MYCT1, NDUFA5, NDUFB4, NECAP2, NEK2, NGLY1, OMG, P2RY10, PDCD6IP, PDE3B, PDE6D, PRELP, PSMA3, PTP4A2, PTPN11, PTPRN, PURA, RAB3B, RAB5A, RARA, RBM19, RIC8A, RPN1, RPN2, S100B, SELP, SLC2A9, SLC35E1, SLC49A3, SLC6A1, SMC5, SNX4, SOX11, SPG21, ST7, STAM, TAOK2, TARBP2, TEK, TM9SF1, TMED1, TNNC2, TREM2, TRH, TTC27, UBASH3A, UBE2G1, UBE3B, UNC119B, VPREB3, WDR46, WDR6, WNT2, XDH, XPNPEP1, ZC3H3, ZFTRAF1, ZNF282, ZNF701, ZXDB, ZXDC
Column: 41598_2025_23772_MOESM1_ESM.xlsx-Table_S3-Unnamed_57

Genes (115): ADAMDEC1, AHNAK, AKAP13, ARC, ARHGAP17, ARL6IP4, ATP6V1F, BCAP31, BET1L, CAMK1G, CAND1, CCL4, CD300C, CDC50B, CHAF1B, CIAO1, COPZ1, CORIN, CPAP, CYFIP1, DAP3, DNAJC13, EIF3A, ELL, ETHE1, F11, F2, FABP1, FAM168B, FCRL2, FERMT1, FGA, FGL1, FIP1L1, FXYD7, FZD7, GTPBP4, HAUS3, HS3ST3B1, HTRA2, IL17RA, KANK3, KCND3, KCTD5, KIF5A, LAPTM4B, LDB3, LFNG, LILRB1, MAP7D3, MED20, MEFV, MEST, MMP8, MOGAT2, MS4A4A, MTO1, MYOT, NDEL1, NDST2, NDUFAF1, NEFM, NFKBIB, NPLOC4, OXT, PDE4B, PRG4, PRKN, PRL, PSMB2, RAB25, RAB35, RAD21, RAPSN, RARRES1, RARS1, RBL2, RELA, RGS4, RNASE2, RPN2, RPS19, SCARF1, SDS, SHCBP1, SIRPG, SLC24A1, SLC26A4, SLC6A4, SNAP25, SNTG2, SPAST, TAOK2, TAS2R14, TEK, TEX261, THRAP3, TIAL1, TNNI1, TNXB, TP63, TPD52L2, TRAF3IP3, UBB, VPREB3, WASL, WDR12, WTAP, XCL1, ZC3H15, ZFPL1, ZFTA, ZNF133, ZNF264, ZNF37A
Column: 41598_2025_23772_MOESM1_ESM.xlsx-Table_S3-Unnamed_58

Genes (113): ABI1, AGAP2, AGPS, ANGPTL7, ARHGEF11, ARTN, B4GALT2, BTBD8, CCDC81, CCL8, CFAP298, CISD1, CLEC5A, CLIP1, CSPP1, CTR9, EIF3G, ESYT1, F13B, F5, FBXL5, FBXW4, FCN2, FGB, FTO, FXR1, GAS2, GFI1B, GIMAP6, GMNN, GTF3C5, HMGXB4, HPGDS, HYAL2, IQSEC2, KBTBD2, KCNIP2, KCNJ1, KIF17, KIF5C, KLHL9, LHX1, LILRA1, LILRB4, LONP1, LRRC15, LY86, MEP1B, MFAP4, MPZL1, MX1, NBAS, NDST2, NEFH, NKG7, NRBP1, P2RY4, PLEKHM2, PLP1, PMP2, PPID, PPM1F, PSMC4, PVRIG, PYY, QRSL1, RALY, RANBP1, RARRES2, RBM38, RBMS1, RCN2, RFX1, RGS5, RIC3, RNF113A, S100A14, S100A6, SAE1, SDK2, SDS, SFXN3, SHBG, SLAMF1, SLC18A2, SLC2A9, SLC66A1, SLCO1C1, SNCG, SNTG2, STAM2, TAGLN, TCTN2, TEDC2, THAP10, THUMPD1, TIE1, TMEM115, TNFRSF21, TNKS2, TNNT3, TRDN, UBE2D1, UBE2D4, UMPS, VIM, ZDHHC18, ZDHHC3, ZMYND11, ZNF214, ZNF354A, ZNF358, ZNF771
Column: 41598_2025_23772_MOESM1_ESM.xlsx-Table_S3-Unnamed_59

Genes (110): ABCF2, ABI1, ADAM19, AGGF1, ANKMY1, ARHGAP15, ARHGEF11, ARPC4, ATF7IP, BLTP1, BRIP1, BUB3, C1orf116, CALCOCO2, CCDC90B, CLCA2, CLDN5, CLEC4E, CORO1B, CUX2, DDN, DDX4, DEPDC5, DNAH17, DPY19L4, EMILIN1, EML3, F9, FABP1, FGA, FGG, FKBP15, FYCO1, GATM, GNL2, GSTO1, H4C3, HAUS5, HNF1B, HNRNPR, HPS4, IGSF6, IPCEF1, KCNJ13, KIF17, KPNA5, LAX1, LILRB3, LILRB4, LZTS1, MAP3K9, MBTPS1, METTL3, MGP, MPZL1, MRPS17, MX2, NCKAP1, NEK4, NELL1, NMT1, NUSAP1, PABPC4, PAX1, PLSCR1, POU1F1, PPP1CA, PSMD13, PTH1R, RAB25, RAMP3, RBM3, RFX2, RGS4, RIOX1, RNF103, RPN2, S100A10, SAMSN1, SBF1, SEMA6C, SH3GLB1, SLC1A7, SLC6A13, SMAD6, SNTB2, SOD1, SPAG16, ST7, SYP, TAOK2, TCF25, TFCP2L1, THRA, TIMCC, TJP1, TNFRSF12A, TOMM7, TRADD, TRAPPC2L, TRPM3, TTN, UBXN2B, USP4, UXT, VPREB1, WDR74, ZNF32, ZNF471, ZZZ3
Column: 41598_2025_23772_MOESM1_ESM.xlsx-Table_S3-Unnamed_60

Genes (107): ACBD3, ACTR1A, ATP6V1H, BAG3, BAHCC1, BEST1, C6orf120, CACNA1H, CALCOCO2, CCDC102B, CCL1, CCL2, CLDN5, CLEC1B, CLSTN2, COPB2, CTNNA3, DEK, DPM2, EI24, EMILIN1, F13B, FBXL8, FCN2, FGB, FGL1, GANAB, GC, GJB4, GLRX5, HRH4, HS3ST2, KRT19, LBX1, LILRA2, LPL, MANF, MEIS2, MFN1, MMP2, MOGAT2, MS4A4A, MTDH, MTHFD2, MYO5A, NCOA4, NEFL, NPY5R, PABPC4, PAX3, PDE4A, PKP4, PLCH2, PPEF2, PRF1, PROS1, PTCH2, PTPN11, PTPN4, QRSL1, RBM25, RGS1, RGS11, RHOD, RING1, RIPK1, S100A12, S100A14, SCAMP2, SEMA6C, SEZ6L, SGCA, SIGLEC7, SLTM, SMG5, SMPD2, SNUPN, SSBP1, SSR2, TAC1, TACR2, TBCC, TFPI, TLR7, TMEM222, TPM3, TREM2, TRMT112, TUT1, UBE2O, UBE2Z, UCP3, UTP6, VENTX, VSIG4, WDR6, XCL1, XPO1, YAP1, YIF1A, ZBED2, ZC3HAV1, ZFP37, ZMPSTE24, ZMYM1, ZMYM4, ZNF638
Column: 41598_2025_23772_MOESM1_ESM.xlsx-Table_S3-Unnamed_61

Genes (103): ACBD3, ACTR2, AHNAK, AHSP, AICDA, APOBEC2, ARID5B, ATP2C1, ATP6V1D, B3GALT5, C1orf116, CCL4, CD84, CD93, CDIPT, CDK2AP1, CEPT1, CNIH4, COMMD9, COPS8, COPZ1, CSRP3, CUTA, CXCL12, DEK, DIRAS3, DNAJA2, EIF2S2, ELMO3, FABP1, FBXW4, FGA, FGG, GAS2, GHR, GLTP, HIGD2A, HRH4, IARS2, IMP4, ITGA8, KIAA0040, KIF3B, KLRG1, KRT33B, MGP, MN1, MRPL9, MT3, MYL11, NDST2, NELL2, NOC3L, NOL7, NTRK3, OBSCN, PCYOX1L, PDE6D, PGLYRP4, PGR, PHLDB1, PLXDC1, POLR3K, PPM1F, PRB4, PRPF18, PSMA1, PTGES2, PTPN7, RAB27A, RAB3A, RGS11, RIOK3, RPL4, S100A6, SCAMP2, SEC24A, SEC62, SEMA6B, SH3BP2, SIGLEC9, SIRPG, SMG5, SNAPC4, SPATS2, ST13, STX18, STX4, SULT4A1, SVEP1, TAF1B, TAL1, TCOF1, TGFB2, TMEM70, TPD52L2, UFD1, UNC50, VSIG4, WAS, YJU2B, ZFYVE9, ZNF711
Column: 41598_2025_23772_MOESM1_ESM.xlsx-Table_S3-Unnamed_62

Genes (104): A4GALT, ADAMDEC1, ANKRD55, ARL8B, ARPC4, ARPP21, ATP6V1H, B3GNT4, B4GALT3, BAIAP2, BANF1, BCAP31, CCDC88A, CCL7, CCNB2, CDC16, CDKN2AIP, CGGBP1, CLEC4M, CORIN, CRLF1, DCLRE1B, DCLRE1C, DENR, DTL, DYNLRB1, FAM111A, FBXO40, FEZ2, FGA, FGB, FGFBP1, FGL1, GALNT14, GATM, GGA1, GGPS1, GLDC, GPR143, H2BC17, HAND2, HSP90B1, HTATIP2, ICOS, INVS, KEAP1, KRT83, KSR1, LDB3, LST1, MITF, MLXIP, MYLK, NAP1L2, NCAPH, NCOA4, NEU3, NOVA1, OTC, PCSK1N, PILRA, PODNL1, PSG11, PSMA3, PTPN9, QRSL1, RBM15, RGR, RIPOR1, RPL5, S100A10, SERPINB10, SFRP4, SGK1, SIM1, SIRT3, SLAMF1, SLC11A1, SLC26A4, SLC66A1, SLCO5A1, SPIN1, SSR1, STAB1, TAF10, TCAP, TFEC, TG, TGM2, TMEM147, TMEM161A, TNS4, TOE1, TPI1, TSPAN7, UFC1, USP1, USP10, VN1R1, YWHAE, ZBED2, ZNF14, ZNF394, ZNF548
Column: 41598_2025_23772_MOESM1_ESM.xlsx-Table_S3-Unnamed_63

Genes (102): ALG13, ANKS1A, ANP32A, ATP6AP2, ATXN2, BCL10, CBX6, CCL8, CCN4, CIAO3, CLEC4E, COMMD4, DHRS3, DYNLT1, EIF2B2, ELMO3, ERP29, FANCI, FCRL2, FGB, FGG, FXR2, G6PC1, GC, GPRC5D, GRB14, HSPB6, HSPH1, IQSEC2, KBTBD4, KCNK13, KDELR1, KRT84, LSM1, MBOAT7, MBTPS1, MED16, METTL9, MMP7, MMRN2, MTMR6, MUL1, MYL12A, MYOM1, MYOZ2, NAP1L3, NCAM1, NCKAP1, NEK4, NPPC, NR5A2, NUDT9, NUP214, OAS1, OGFR, ORMDL2, PAX5, PCGF3, PDCD6IP, PDZD7, PEX2, PHLDB1, PIKFYVE, PPID, PSMB2, PTTG1, PYHIN1, RAD23A, RALY, RHOF, ROS1, RPL8, RUVBL1, SCAMP1, SCG3, SERPINI2, SH2D3A, SLC14A1, SLC1A4, SLC1A7, SLC5A7, SNX3, SNX5, SPG7, SSR4, SVEP1, TMEM126B, TMEM33, TNNC2, TPM3, TRPC3, TUBGCP5, UBQLN2, UCP2, UFD1, USP10, VPS54, VTI1B, ZAP70, ZFPL1, ZMPSTE24, ZNF43
Column: 41598_2025_23772_MOESM1_ESM.xlsx-Table_S3-Unnamed_64

Genes (102): ACAP2, ADAMTS2, AP1M2, ARHGAP15, BAG2, BAG3, BAIAP2, BCKDK, BICC1, BZW2, CBLL1, CCL17, CIC, CLDN11, CLEC3B, CLP1, CLPP, COL5A3, COMMD9, COPS8, CRISP2, CYFIP1, DDN, FAM124B, FBP2, FGG, FGL1, G6PC1, GAR1, GC, GHR, GYS2, HES2, HIPK1, HJURP, HSP90B1, HUNK, INTS11, LECT2, LYVE1, MINPP1, MTMR2, MYL6B, MYOF, MYOM1, MYOZ1, NCAM1, NCOA4, NDUFA3, NPTX1, NSUN5, OAS2, PES1, PIKFYVE, PPP1CA, PRG2, PSMC4, RAG2, RAMP3, RBL1, RNGTT, RPL13, S100A6, S100PBP, S1PR2, SDF2, SEMA6B, SERINC3, SERPINA4, SHISA6, SLAMF8, SLC38A7, SLC39A1, SMC6, SNUPN, SOCS3, SOX10, SPARC, SSNA1, SSR4, SURF1, TAF15, TBCC, TCTN2, TFEC, TGOLN2, TLR7, TM2D1, TMED10, TMEM33, TMEM9B, TNS4, TUFM, VCAM1, VWF, ZFYVE9, ZKSCAN3, ZMYM4, ZNF195, ZNF208, ZNF747, ZNF79
Column: 41598_2025_23772_MOESM1_ESM.xlsx-Table_S3-Unnamed_65

Genes (95): ABRAXAS2, ADAMDEC1, ANAPC5, AP3B2, ATXN7L1, BAG2, BAG3, BCAP31, BCL10, CCL18, COXFA4, CUL5, EMILIN1, EXOC5, FCRL2, FERRY3, FGL1, FKBP15, FXR1, G6PC1, GC, GCGR, GLRX3, GRB14, HABP2, HSPB7, IFT27, IFT56, KDELR1, KSR1, LPO, MATN4, MCM10, MPIG6B, MRPL20, MTHFSD, MYCT1, MYL12B, MYOT, NOP53, OCA2, OGFOD1, OMG, ORAI2, OXTR, PABPC4, PADI4, PCGF3, PLIN1, PODXL2, POFUT1, POGK, POPDC2, PRDX3, PRDX6, PRF1, PRKG2, PSMD13, RAPSN, RGS6, RPA1, RPL23, RPS3, SEMA3E, SF3B2, SGCD, SPG21, SPIN1, SS18, SSH3, STAT1, SYT5, TAGLN, TCOF1, TFEC, TLR8, TPD52L2, TRAPPC9, TRMT2B, TSPAN1, TTF2, UFD1, USP22, USP8, VCL, VPS53, WAS, WDR11, WDR46, WNT7B, ZC3HAV1, ZNF142, ZNF223, ZNF282, ZNF358
Column: 41598_2025_23772_MOESM1_ESM.xlsx-Table_S3-Unnamed_66

Genes (97): ACTL6B, ADAMDEC1, ANKRD34C, APBA3, ARHGEF15, ARHGEF5, ARPC1A, ASAP2, ATXN2L, BAG3, CBX6, CCDC88A, CCL19, CHD9, COMMD9, CTNNA3, DDX21, DLGAP5, DNPEP, DUSP12, EBAG9, ERP29, FIRRM, GAS2, GC, GCGR, GCH1, GFPT2, GSTA1, HAMP, HAND2, LILRB4, LRRC42, LRRC59, LYPLA1, MAGEB4, MAP4K5, MINPP1, MPZL2, MS4A4A, MTG1, MYOZ1, NAE1, NCAPH, NDST2, NDUFA5, NPPB, NR2F1, OSBPL9, P2RY13, PAEP, PALM, PAX8, PCDH9, PGLS, PIKFYVE, PNOC, PSMA3, PTPN4, PYY, RBP3, RNF14, RPS6, RRM1, RSL24D1, RTN4, SCARF1, SERINC3, SERPIND1, SNTB2, SNX19, SPARCL1, STAM2, STAU1, STIP1, SYNPO2L, TAP1, TBXT, TDRD7, THAP11, THAP7, TMEM40, TNFSF18, TRIM46, TRPM3, TTC27, TUBA1A, UBA3, UBASH3A, UBE2D1, UBTF, VCP, VDAC3, ZAP70, ZNF264, ZNF701, ZNF747
Column: 41598_2025_23772_MOESM1_ESM.xlsx-Table_S3-Unnamed_67

Genes (95): ABCC9, ACOT9, BAG2, CACNA1G, CBY1, CCDC121, CCL22, CENPN, CEP63, COX7A2L, CRISPLD2, CTR9, DYNLL1, DYRK1B, ENDOU, FAM193B, FBXL5, FBXO11, FUBP3, GATM, GCGR, GCH1, GCKR, GLRX2, GPN1, GPR68, GUF1, GYS2, HAMP, HAND2, HGD, HMGA2, HYAL2, IGSF6, IPPK, KANK3, KHDRBS2, LMOD1, LRRC17, MANF, MAP3K7, MCF2, MELK, MMRN1, MOGAT2, MORF4L2, MRPL12, MYL11, MYOF, NDRG1, NDRG3, NEFM, NXPH3, OBSCN, OS9, OTULINL, OXTR, PAX3, PAX6, PCP4, PIAS1, PLAA, PNLIPRP1, PSMB2, PTPN7, PTPRS, RNF113A, RNF7, RPS19, RRM2, SCRN1, SLAMF8, SLC25A24, SSR1, SSX1, ST8SIA4, STK25, TBC1D2, TCN1, TERT, TGM2, TIPRL, TMEM115, TREM1, U2AF2, UBE2D4, UQCR11, USP4, UTP6, WDR12, XPNPEP1, YKT6, ZAP70, ZNF446, ZNF639
Column: 41598_2025_23772_MOESM1_ESM.xlsx-Table_S3-Unnamed_68

Genes (92): ACTL7A, APOBEC3F, ASB4, BEST1, BUB3, C5orf15, CARD14, CCL23, CD101, CD93, COX7A2L, CXCL2, DDX21, DEPDC5, DNASE2B, DOK4, DYSF, EMILIN1, ENOX1, FST, GC, GCH1, GCKR, GIMAP6, GINS1, HABP2, HAMP, HHEX, HSPB7, HYAL2, INA, KIF15, KIF17, LAMB4, LAPTM4A, LAS1L, LEFTY2, LILRB5, LZTR1, MAP3K7, MARCO, MBTPS1, MS4A4A, MYL9, NEFH, NUP62, OSBPL11, PAPPA, PCOLCE, PDE3A, PDE9A, PDHX, PIGG, POU4F2, PRX, PSMC4, PTPN18, PTPN9, RCVRN, REV1, RIN2, RNF41, RNF8, RRM2, SCRG1, SDS, SEC24C, SEMA6B, SLAMF1, SLC4A5, SMCP, SOS1, SPG21, TACR3, TBX4, THY1, TIAL1, TLR1, TMED10, TMEM184B, TRAF3IP3, TRDN, TREM2, TXLNA, TXN2, YIF1B, ZBTB1, ZMPSTE24, ZNF142, ZNF37A, ZNF548, ZNF768
Column: 41598_2025_23772_MOESM1_ESM.xlsx-Table_S3-Unnamed_69

Paper: PMC12618648 (part 4 of 6)
